Paper: PMC12046327
Gene lists read by software from the paper's tables and supplementary files (Rummagene). Names were converted to human gene symbols, whatever the organism studied; row order is not kept.

Column: cd-24-1368_tables_s1-3_suppst1.xlsx-Suppl_Table_3-Unnamed_7
Genes (59): ADGRV1, ADHFE1, ALPK1, ANAPC5, ANKRD30A, ARFGEF3, ATRX, BCAS1, CACNA1E, CCAR1, CDH11, CHRNB4, EIF6, EPHA4, ESD, FAM78A, FAT1, FOXO3B, GLG1, HMCN2, ICA1, IGFN1, KPNA2, LPIN3, LRFN5, LRRC26, MAPK8IP2, NBAS, NDUFA9, NLRC5, PADI1, PARD3, PCDHGA10, PERCC1, PEX10, PHF1, PISD, PKM, PRKAR1B, PSG5, PSMA3, PTPN13, PTPN14, RAB39A, SACS, SIGLEC9, SLC36A2, SLC38A1, SMARCA5, SPATC1, SYCP1, TOP2B, TTN, UGT1A8, UTP3, WDR89, XPNPEP1, YY1AP1, ZNF780B
